Paper: PMC6977678
Source: Rummagene, which extracts columns of genes from supplementary tables. Genes are given as human symbols even where the study used another organism, and not in the table's order.

Column: aging-12-102655-s001..xlsx-工作表_1_-_Supplement_table_2-Supplement_table_2_302_genes_with_significant_mutation_frequencies
Caption: with significant mutations. A total of 302 genes with significant mutation frequencies were detected (**Supplementary Table 2**)
Genes (293): ACTL8, ADCY1, ADCY2, ADIG, AGTR1, AK5, AKAP19, ALDH1A2, ARNT, ARSK, ATXN3, B2M, BMI1, BOC, BRF2, BTNL3, C6, CARD6, CASP6, CASP8, CCDC141, CCDC7, CCNB1IP1, CCPG1, CD8A, CDH10, CDH7, CDH9, CDK8, CDKN2A, CES2, CFAP95, CFHR4, CHML, CKLF, CKS1B, CLEC4E, COL11A1, COL14A1, COL22A1, COPS2, CREB3L3, CREBBP, CRYGS, CSH2, CSMD3, CSNK2A1, CTCF, CTTN, CUL3, CXCL1, CYP4A11, CYSLTR2, DBT, DCAF16, DDX3X, DEFB121, DEPP1, DIAPH2, DNAJC14, DNAL1, DOK6, DOP1A, DPM2, DUSP18, EDNRB, EEF1A1, EIF4G1, ELAVL1, EP300, EPDR1, EPHA2, ERBB4, ERC2, FARSB, FAT1, FAT2, FBXW7, FCRL4, FGF1, FLG, FOLR1, FOS, FOSL2, FRY, FTL, GABRG1, GDPD3, GJA10, GRXCR1, GTF2E1, GTF3C6, H2AC12, H2AC17, H2AC4, H2BC13, H4C12, HBG2, HFM1, HIP1, HLA-A, HLA-B, HMGN4, HNRNPD, HNRNPL, HRAS, HSPA8, ICAM1, IDO1, IGFL3, IKBKB, IMPG1, IRF2, IRF6, ITGA8, ITGB1, ITPR2, JTB, KBTBD12, KCNA6, KCNH7, KDM6A, KEAP1, KIF23, KIF4B, KLF3, KLKB1, KLRC3, KRT14, KRT5, KRT6A, KRTAP5-11, LAMA4, LCP1, LDHC, LEPR, LIN28B, LPAR4, LRRC10, LRRC37B, LRRC49, MAPK1, MEF2C, MMP20, MOG, MRGPRX3, MS4A14, MTMR8, MYCT1, MYEOV, MYH9, NALCN, NCK1, NDUFS5, NEK5, NEUROD6, NF2, NFE2L2, NLRP2, NMI, NOTCH1, NOTCH2, NPFFR2, NSD1, NUMA1, OPRPN, OR1L4, OR2M5, OR4D10, OR4K1, OR4Q3, OR56A1, OR5A1, OR5H6, OR8B4, ORM2, PAX5, PBRM1, PCBP2, PDCD10, PDE1C, PDK4, PEG3, PEX11A, PEX11G, PEX5L, PIK3CA, PIK3R1, PLEKHG7, PLSCR2, PLSCR4, PMAIP1, PNMA2, POLR2G, POLR2L, POM121L12, PON3, PPM1D, PPP1R2, PPP4R1, PPP4R4, PRB3, PRIMA1, PRSS48, PSIP1, PTEN, PTH, PTH2R, RAC1, RARG, RASA1, RB1, RBL1, RBM26, RBM5, RBPJ, RHOA, RIMS2, RIPK4, RNASE13, RP1, RPF2, RPL22, RPL39L, RSPO2, RTN4IP1, SAAL1, SAMHD1, SAR1A, SAT1, SEMA5A, SERBP1, SERPINE1, SERPINF1, SGCE, SH2D1A, SH3BGRL2, SI, SIAH3, SKIC3, SLC13A3, SLC16A10, SLC2A2, SLC38A9, SLC4A8, SLC8A3, SLCO5A1, SMAD4, SMARCA4, SNRPN, SPATA16, SPDEF, SPEM2, ST6GALNAC3, STC1, STEAP4, STK16, STK33, STX11, SUPT16H, TANC1, TARDBP, TASL, TBCEL, TEX55, TFEC, TGFBR2, TIGD4, TMEM107, TMEM138, TMEM154, TMEM200A, TP53, TP63, TPD52, TPTE, TRAT1, TRMU, UBXN2A, UCP3, USP9X, VPS33B, WTAP, XAGE5, XKRX, ZBTB22, ZFP36L2, ZNF211, ZNF716, ZNF737, ZNF750, ZNF763, ZNF804B

Column: aging-12-102655-s002..xlsx-工作表_1_-_Supplement_table_1-Unnamed_10
Caption: at 17q12 (q value = 0.0050541) (Figure 1A). In total, 247 genes were amplified (**Supplementary Table 1**)
Genes (10): BEST3, CCT2, CPM, CPSF6, FRS2, LRRC10, LYZ, MYRFL, RAB3IP, YEATS4

Column: aging-12-102655-s002..xlsx-工作表_1_-_Supplement_table_1-Unnamed_13
Caption: at 17q12 (q value = 0.0050541) (Figure 1A). In total, 247 genes were amplified (**Supplementary Table 1**)
Genes (20): AHRR, BRD9, CCDC127, CEP72, CLPTM1L, EXOC3, LRRC14B, NKD2, PDCD6, PLEKHG4B, SDHA, SLC12A7, SLC6A18, SLC6A19, SLC6A3, SLC9A3, TERT, TPPP, TRIP13, ZDHHC11

Column: aging-12-102655-s002..xlsx-工作表_1_-_Supplement_table_1-Unnamed_16
Caption: at 17q12 (q value = 0.0050541) (Figure 1A). In total, 247 genes were amplified (**Supplementary Table 1**)
Genes (85): ABCD1, ARHGAP4, ATP2B3, ATP6AP1, AVPR2, BCAP31, BGN, BRCC3, CCNQ, CEP290, CETN2, CLIC2, CMC4, CSAG1, CSAG3, CTAG1A, CTAG2, DKC1, DNASE1L1, DUSP9, EMD, F8, F8A1, F8A2, FAM3A, FAM50A, FLNA, FUNDC2, G6PD, GAB3, GABRA3, GABRQ, GDI1, H2AB1, H2AB2, HAUS7, HCFC1, IDH3G, IKBKG, IL9R, IRAK1, L1CAM, LAGE3, MAGEA1, MAGEA12, MAGEA2, MAGEA2B, MAGEA3, MAGEA6, MECP2, MPP1, MTCP1, NAA10, NSDHL, OPN1LW, OPN1MW, OPN1MW2, OPN1MW3, PDZD4, PLXNA3, PLXNB3, PNCK, PNMA3, PNMA5, PNMA6A, RAB39B, RENBP, RPL10, SLC10A3, SLC6A8, SMIM9, SPRY3, SRPK3, SSR4, TEX28, TKTL1, TMEM187, TMLHE, TREX2, UBL4A, VAMP7, VBP1, ZFP92, ZNF185, ZNF275

Column: aging-12-102655-s002..xlsx-工作表_1_-_Supplement_table_1-Unnamed_18
Caption: at 17q12 (q value = 0.0050541) (Figure 1A). In total, 247 genes were amplified (**Supplementary Table 1**)
Genes (12): ACTL10, AHCY, ASIP, C20orf144, CBFA2T2, CHMP4B, E2F1, EIF2S2, NECAB3, PXMP4, RALY, ZNF341
